Paper: PMC9959752
Source: Rummagene, which extracts columns of genes from supplementary tables. Genes are given as human symbols even where the study used another organism, and not in the table's order.

Column: viruses-15-00570.nxml--Compound; viruses-15-00570.nxml--Compounds
Caption: and CYP3A4 inhibitors. The ADME properties along with their predicted attributes are tabulated in **Table 4**  The ADME properties of the compoundsLog S (ESOL)ST-246C1C2C3C4C5C6
Genes (5): C2 C3 C4A C5 C6
